Paper: PMC5793160
Gene lists read by software from the paper's tables and supplementary files (Rummagene). Names were converted to human gene symbols, whatever the organism studied; row order is not kept.

Column: genes-09-00007.nxml--Individual_Gene
Caption: {CLCA2−}, {GJB5−}, {DSC3−,KRT5−}, {CGN+,DSC3−}, {KRT5−,NTRK2−}, and {CGN+,KRT5−} as “existing”, while one ({DSC3−,TMEM40−,NTRK2−}) was novel. **Table 2**  Biological validations of individual genes belonging to the CGMs in Table 1 for the LUSC datasetDSTTP63BNC1CLCA2GJB5CGNDSC3KRT5NTRK2TMEM40
Genes (10): BNC1, CGN, CLCA2, DSC3, DST, GJB5, KRT5, NTRK2, TMEM40, TP63
